Paper: PMC11529845
Source: Rummagene, which extracts columns of genes from supplementary tables. Genes are given as human symbols even where the study used another organism, and not in the table's order.

Column: Supplemental_Table_S2.xlsx-Table_S2-Supplementary_Table_2_Established_RBM20_targets-based_clique_top_200
Genes (135): ADGRG3 CEP43 SMOC2 SEMA6D HSD17B2 YPEL1 ULK2 FOXO3B CETP OGN MAP3K13 IQGAP1 NKX2-5 UBFD1 CAMK2G DIP2C SLC2A11 TTN SOX1 F10 ARHGAP45 KRT40 ASPN ARHGEF7 TMPRSS3 BLM IGLL5 PCBP3 KRTAP3-2 MIF RBL1 NMRAL1 SIK1 ARL2BP SPATA19 NRG2 CORO7-PAM16 MRAP RTN4R DRC7 UMODL1 AMZ2 KIAA0513 MED13L CBS AKAP1 GOLGA8R KCNH7 BLOC1S3 IDH2 CAMK2D ZBTB44 NKX2-6 ARVCF ZNF217 PELI2 EDF1 DERL3 HIVEP3 PROZ RSL1D1 SRPK1 LSS CACNA1C TMEM259 DRC4 PLLP CHRDL2 TRAF2 CRHR1 CCR5 ELFN1 F7 DSCAM MCM3AP TFF2 HMG20A ZMYND19 SH3BP4 PDLIM5 HMOX2 ATP5MG TNIP1 SLC25A30 COG3 KRT39 PNPLA7 RBFOX3 LRFN2 BACE2 ABCA7 ATP5PO CDC16 EARS2 CBR3 GFUS TNFAIP2 KCNIP2 OMD LOC102724197 DPH7 DYRK1A NDUFAB1 ADGRG1 CNN2 PAXBP1 KRTAP3-3 MTMR1 SLC38A10 FHOD3 PEAK1 GATA6 GSE1 FGF18 GARRE1 MRPL41 TFF3 TFF1 CLDN14 SYNJ1 ABCG1 SAG TGM3 SIK3 RABL6 GPX3 PRDM7 EHHADH ZDHHC7 FGD3 KMT2A ZBTB8A UPP1 MED13 SDR42E1

Column: Supplemental_Table_S2.xlsx-Table_S2-Unnamed_6
Genes (114): PLGLB1 ATP6V0A2 TRIM25 GRM1 HSBP1 TTN TPM1 VPS16 ABCB11 SPI1 KPNB1 NEK6 UCN3 HDGFL2 GTF2F2 DNAJB8 TAF8 SLX1A TDRP PRELID3A OMP DTNB NKAIN4 SLC39A7 MPZL3 ATP5MG TRIM56 ENAH BTBD6 GID4 CEP55 PRSS50 NR5A1 UNC5CL TNFRSF25 PARP4 APCDD1 CAPRIN1 CHRDL2 CAMK2D ZNF165 TLCD3A CHLSN FHOD3 INPP5J EI24 LFNG ZNRF2 CMC4 ABCC10 MN1 CDC42BPG CAMK2G GALR1 LGALS3 TRIM40 MIEN1 BPIFA3 RGSL1 ARL2BP COX16 BRCA1 ACP5 HRK CCS SERPINB6 KCNIP2 FOXD1 MTMR3 PDE9A RSL1D1 CCL7 SYAP1 FERMT3 PPIP5K1 MACROH2A2 GAL3ST1 LDLRAD2 CBX6 WHRN RAB24 ZKSCAN5 AGBL3 CHAMP1 TMEM120A UBALD1 CACNA1C LOXL2 IFT70B HEYL NF1 GID8 TMPRSS12 E2F2 TGM4 GPATCH8 IRF5 PATZ1 CORO1B LCTL TCP10L RAB3A ADGRG1 EGFL7 SLC23A1 SMARCB1 ISM2 GNB1 EPPIN-WFDC6 SETD1B KREMEN2 NDUFV1 AKIP1 PRELID3B

Column: Supplemental_Table_S2.xlsx-Table_S2-Unnamed_12
Genes (129): HIBADH GUCA1B ZNF766 DYM NT5C2 CLUH TNFAIP8 PRR5 SLC39A6 CERS6 RAB34 RTF1 CARM1 CDHR1 FCAMR FLT1 THSD4 CACNA1C MPHOSPH10 TFIP11 CSTF3 CYP4F11 CSDC2 YRDC PXMP2 MICOS10 MAPK3 WDR86 RBBP6 SLC27A4 MTCL1 PLA2G3 CPA5 STMN3 ATP1B2 NPBWR2 GPR25 IRX6 CD37 GPR35 CRYGB VAV2 RAB3IL1 CYP46A1 UTRN LYG2 CHP1 NPM2 CRABP1 RGS14 TTC3 NGRN CDC26 DEFB125 STX2 RPL11 NIPSNAP1 PSMB11 PPP2R5C WDR93 GUCA2A LINS1 ILF3 GFRA2 KCNH7 MUC22 PSMB2 GNAZ KMT2A MADCAM1 CANX DDX3Y C5orf15 RFPL2 CELF1 SLC4A3 SLC39A14 LOXL4 TMEM43 SHISA8 TMEM238 MGRN1 TTN KALRN CIAO1 NCBP2AS2 RTN3 LGI1 C1RL PIANP ANP32B BARX1 STAU1 TGIF1 TONSL MEI1 TMEM120B DBN1 KCNIP2 SHB GALNS CDCA3 SLC7A8 PDP2 CAMK2D NTM AQP12B GRB7 LMF2 CROCC AK6 PPP3R1 IFT27 UVRAG HOXC9 CPB2 CDK20 SART1 KRT10 SLC35D3 SIT1 ERICH1 CAMK2G SMAD5 ICAM2 NFE2 ABHD12 LZTR1 MAP3K7

Column: Supplemental_Table_S4.xlsx-Table_S4-Supplementary_Table_4_DBPs-based_cliques
Genes (110): RELB CTCF MLLT1 ZBED1 ARNT RFX5 BCL11A ARID3A ZNF384 BATF USF2 CEBPZ TBP NFXL1 SKIL SMAD1 MAX YBX1 CUX1 POU2F2 RCOR1 REST PKNOX1 CEBPB MAFK SIX5 SP1 NFYB IRF4 ATF3 CBFB PAX8 ETS1 TBX21 NR2C1 ZNF143 TCF3 PRDM15 CREM PBX3 STAT1 ZBTB40 STAT3 E4F1 ZBTB11 ELK1 NFIC SMAD5 BMI1 ZNF24 NFYA YY1 GABPA ZBTB4 EGR1 MXI1 HSF1 FOXK2 SRF NKRF ZZZ3 MAZ RELA EBF1 PAX5 IRF3 RUNX3 SREBF2 MEF2C E2F8 UBTF SREBF1 ZEB1 CREB1 MEF2B ATF2 ETV6 BCL3 NFATC3 STAT5A ELF1 TCF7 BHLHE40 ZNF217 BACH1 ZNF687 FOS NR2C2 IKZF1 KLF5 ZBTB33 USF1 RXRA EP300 ZSCAN29 NRF1 MYC TRIM22 IKZF2 ESRRA E2F4 GATAD2B TCF12 BCLAF1 IRF5 JUND ZNF592 MEF2A NR2F1 NFATC1

Column: Supplemental_Table_S5.xlsx-Table_S5-Supplementary_Table_5_RBP-based_cliques_p-values
Genes (138): AKAP8L HNRNPC YBX3 NONO RPS10 MTPAP AGGF1 PTBP1 DDX55 EIF3G UPF1 WRN TAF15 GRWD1 UTP18 CPSF6 DDX24 NCBP2 EIF4E SERBP1 UCHL5 TARDBP APOBEC3C ZNF800 DDX43 HNRNPK AATF NPM1 EXOSC10 RBFOX2 SAFB RPS3 GPKOW CSTF2T IGF2BP2 PPIL4 DHX30 PRPF8 EFTUD2 GTF2F1 BUD13 RO60 UTP3 METTL1 TIA1 NOLC1 FASTKD2 EXOSC5 KHSRP FTO LSM11 U2AF1 FASTKD4 FXR1 EWSR1 HNRNPM ZNF622 SLTM PABPC4 SLBP SBDS DDX42 FAM120A SRSF1 MATR3 XRCC6 FMR1 SF3B1 SND1 NSUN2 AARS1 DDX3X METAP2 SMNDC1 ELAVL1 CBX5 HNRNPUL1 FUS SF3B4 DDX47 EEF2 DROSHA ADAT1 ZRANB2 ILF3 IGF2BP1 AQR HNRNPU GEMIN5 HNRNPA1 SRSF7 CPEB4 WDR3 XRN2 RNF187 MORC2 QKI HNRNPL NIPBL ELAC2 DGCR8 DDX21 WDR43 U2AF2 ZC3H8 MBNL1 AKAP1 TRA2A SDAD1 RPS11 LARP7 RYBP DDX6 RPS6 LARP4 EIF4G2 DDX1 LIN28B GNL3 PCBP1 PUM2 SRSF9 ABCF1 YWHAG SUPV3L1 RBM15 APEX1 HLTF PUM1 FXR2 ZC3H11A PHF6 KHDRBS1 DDX51 SSB PUS1 SAFB2 DDX52
